Paper: PMC12320417
Gene lists read by software from the paper's tables and supplementary files (Rummagene). Names were converted to human gene symbols, whatever the organism studied; row order is not kept.

Column: BVTH_VTH-2024-000183-mmc1.pdf-0-Official_Symbol
Genes (20): CSF1R ESAM F11R FSTL4 GP6 GPA33 HEPACAM HEPACAM2 HMCN2 ICAM1 ICAM2 ICAM3 ICAM4 ICAM5 IGSF1 IGSF21 IGSF3 IGSF9 KIRREL2 KIRREL3

Column: BVTH_VTH-2024-000183-mmc1.pdf-1-Official_Symbol
Genes (19): LAG3 LAIR1 LAIR2 LSR LY9 MALT1 MERTK NRCAM OSCAR PECAM1 PTPRM PVR SIGIRR SLAMF1 SLAMF6 SLAMF8 TEK TIE1 TMIGD1

Column: BVTH_VTH-2024-000183-mmc1.pdf-2-Official_Symbol
Genes (20): CD200 CHL1 CLEC1A CLEC1B CLMP CNTFR CNTN1 CNTN2 CNTN3 CNTN4 CNTN5 TMIGD2 TYRO3 VCAM1 VSIG1 VSIG10 VSIG4 VSTM1 ZPBP ZPBP2
